Paper: PMC11348614
Gene lists read by software from the paper's tables and supplementary files (Rummagene). Names were converted to human gene symbols, whatever the organism studied; row order is not kept.

Column: 12864_2024_10727_MOESM2_ESM.xlsx-Table_S19-Unnamed_1
Genes (15): MOB1B BAIAP3 NEK1 SYMPK DVL3 TMCO6 ADAR MAPK8 SARAF MKKS PROX1 PGS1 FZD4 UBA3 RECQL5

Column: 12864_2024_10727_MOESM2_ESM.xlsx-Table_S20-Unnamed_1
Genes (569): ABCB6 SCN3B SLTM MALT1 DRC9 INO80 RECQL5 ATAD5 ASAP2 BRSK2 RAF1 PLAG1 PIGW STT3A BAZ2B AHI1 TRMT1 MLX VWA7 HTN1 UNC79 WDR55 SPPL3 RADX MON2 CCNI PLK4 LAMA5 GAS2 AP3B2 GUF1 WDR91 MLLT10 PUDP ZUP1 EFHC1 STK3 UVSSA EFR3B BRAF PARL WDR35 MMP2 TP53BP2 SLC18A2 HPS6 NYX HECW2 ACLY SGTB DDX46 AFAP1 APBA1 MED9 TRA2B PER2 ABCF2 ZPLD1 EGR4 PPP5C PHGDH MC5R CDK13 NOMO3 PAX6 UBE2T ARFGEF1 GDPD1 SBK1 HCN4 DOHH PDE12 TRRAP RAD21 TLK1 TTC27 EHD3 DNA2 RADIL MRE11 MTPAP PRR35 RNFT2 PDE1C DRC4 RIMS2 LYST RSBN1 LZIC TACC3 MOB2 GUCY2C ATL3 CKAP5 UTP25 WDR11 LSS ETHE1 NIM1K KCTD7 OIT3 GPAM CSTF3 UBA1 WDR36 AIMP1 TLR8 FBXL5 ECE1 SSH2 SLC2A1 TDG ERBIN PHC2 EVPL ELF2 WDR5 PLCG1 WDR44 MTM1 PAQR9 DTWD2 RNF13 GRIK5 LRP12 RALA BAIAP3 LGR5 ROBO2 BBS5 TAMM41 PFDN2 KCNT1 ZCRB1 GSTO1 WDR12 RASA1 UPK1A REV1 CRTC1 DMAC2L DDIT4 KCNJ3 KMO CDO1 GNA12 CCKAR SYK SPAG16 TBP MOCS3 RELCH EFL1 FEM1B PPT1 FNIP1 SAMM50 NPRL2 MSTO1 RBM34 COQ6 WDR6 PIM1 MYO1E NPNT ZMIZ1 NACA FHDC1 GRIP2 WFS1 ETV6 IGF1 ENDOU DNMBP SCN3A OSTF1 TRIO TANC2 ORC4 RBM25 PBRM1 FOLR1 WNK1 ENKUR DRC7 CHD5 RBP2 DOCK1 VASN FLNC WDR43 NOS1 CHD2 SIL1 PANK2 RRP12 NIN TNKS MCCC2 RWDD1 WDR17 KIF6 QSOX2 KDSR KLHL8 ERCC6 WNT7A HHEX CUL5 CHPF2 FZD4 NTNG1 XPO7 CDA MAGI1 POLR3C DOK7 SLC33A1 ABCD1 CRTAP PNKP MSH2 SRPRA SMC4 LMOD3 UPF2 AHCTF1 MED17 ANO8 ALDH18A1 PARP12 DHX36 WDTC1 CHD7 SUPT5H COG2 HAO1 RBM12 ACE RIGI NUDC GLRA2 SLIT1 ANO5 NAT10 KDM4C PECR ATP6V1D DDX54 LMF1 SIDT2 C2CD3 WWC2 DCLK3 TSR1 TPP1 RRN3 FANCI AASS SF3B3 AP1M1 CCNE1 P3H1 ALG6 SERPINA1 WDR19 PRSS16 ALS2 PSMD1 TMEM67 ZNFX1 CASP6 OS9 KAT2B NAGA RHBG INTS7 BRD2 BICD1 NOC4L LAMC1 CLCN2 AJM1 PLIN2 EHMT2 MOGS RPN1 STAU2 MED27 EEF2 HNF1A KICS2 ERAP1 PLCL2 CTNS TET3 MKX UBE2H BIRC3 CUX2 NHP2 TLCD5 ASXL2 PRDM4 AGFG1 MOB1B PAN2 IFT56 AQR HERC4 ABHD3 CLCN7 MIB1 TBCEL NTF3 TBX2 BIRC6 KIF2A PON2 NFXL1 LRP6 CD109 CHUK FRG1 UFSP2 LAMA4 APC STUB1 DDX18 KDM5A NOP53 TLN2 NRN1L EGLN1 FAIM SMC1A PIGB CERS2 GCDH ANAPC5 VPS11 ANK2 POFUT4 CDK9 ABRA WIF1 STON2 RC3H1 ECD TMC1 GON4L STOM DHRS1 RGS12 TPPP LEPR COX19 SPTBN1 JMJD6 CSE1L GFOD2 TMTC3 SELENOI PIGN RBKS LARP7 NOVA1 CLPB MYO1D BBS2 RGS11 HEXA PDCD11 NOP9 NFYA CCAR1 MIB2 TNPO3 WASL BPNT1 RDH14 RTEL1 DHX30 TSLIG1 TRIT1 FBXW4 TAPT1 TPBG SMAP1 RTF1 MOV10 MRPS31 FNDC1 CGNL1 SLC25A16 MIEF1 SMO DSEL HPS1 PAOX ADAR EMC7 DHRS4 BMS1 ALG9 DAPK1 CSPG4 EDIL3 POLR3D RECK E2F2 SLC30A5 BBS9 BIN1 GPAT4 CNTN1 PDXK PPM1K MANBA UST PTPRO TMTC2 PDS5B MYO1C ARID2 ACSBG2 SYMPK KCNV2 PALMD MPHOSPH10 TAB1 RTTN ASB15 MYEF2 FN1 NPHP3 FSHR GPN2 LRP2 CBLN1 STIP1 PPP1R12A ACER1 ALG8 CIAO3 SBF1 OTOF TWSG1 PCSK5 SBNO1 SLC9D1 SRP68 RORB ELMO1 GRK5 AAMP PPIE FZR1 UBE2N ALDH5A1 UTP4 VMP1 EMC8 NSF SYAP1 SURF4 CEBPZ MYO6 HADHB GGT1 RBM5 TENM4 PROX1 DVL3 NET1 PJVK PREB ELP3 DOCK7 MAU2 NSD2 ILRUN RPAP1 PRDM5 GLE1 PARP1 CD151 TBCB GBA2 ATG2B GRHPR ACVR1 STRN3 FAT4 TXNRD3 DRC11 CEBPG IST1 FZD3 EXD2 OXSM ALK EBNA1BP2 ATXN10 FNTB BBS7 DNPEP DRC2 DOLK SCYL2 BTAF1 CCNA1 CEP76 HPS3 SLC66A1 TBL3 XPO5 NOLC1 COG8 DERA PMP22 TRPM3 PRDM8 SYNPR FOXL1 DNMT1 ERCC8 TAF2 UBA6 HDAC4 UGDH MEP1A KMT2E ZFHX4 KYNU TBCE GLOD4 RIPK4 AGAP1 DHX57 XPOT GHDC EIF3K OPRM1 PIN1 DEGS2 CNOT1 ANXA11 CXXC1 DUS3L GIT2 ERO1B NDC1 LMAN1 DERL1 CRHR1 SAE1 DISP1 SVOP FMNL2 ADD1 FBLN5 LRGUK RFC1 POLH CSMD3 LRP1 DYRK2 NHS
